Paper: PMC12046367
Gene lists read by software from the paper's tables and supplementary files (Rummagene). Names were converted to human gene symbols, whatever the organism studied; row order is not kept.

Column: MBRC-14-203.nxml-Table_2-Gene_ID; MBRC-14-203.nxml-Table_4-Gene_ID
Genes (19): ARHGAP11A, BUB1, CEP78, CEP85, CKAP2L, ESCO2, ESPL1, EXO1, KIF15, KIF18B, KIF4A, MKI67, PRC1, RAD54L, SFPQ, SMC4, SPAG5, TICRR, TOP2A
